Paper: PMC5739621
Gene lists read by software from the paper's tables and supplementary files (Rummagene). Names were converted to human gene symbols, whatever the organism studied; row order is not kept.

Column: oncotarget-08-105072-s002.xlsx-Data-Unnamed_1
Caption: genetic alteration in APC, TP53 or KRAS. The detailed sequencing data are provided in **Supplementary Table 2**
Genes (202): ABCB1 ABL1 ACVR2A AKT1 AMER1 APC AR ARID1A ARID1B ARID2 ASPSCR1 ATM ATR ATRX AXIN1 AXIN2 AXL B2M BAP1 BARD1 BCL2 BCOR BCR BMPR1A BRAF BRCA1 BRCA2 BRIP1 CASP8 CBFB CCND2 CD22 CD79B CDH1 CEBPA CHD1 CHD2 CHEK2 CIC CREBBP CTCF CTNNA1 CTNNB1 DDR1 DDR2 DNMT1 DOCK2 DOT1L EGFR EML4 EPHA3 EPHA5 EPHB1 EPHB6 EPOR EPPK1 ERBB2 ERBB3 ERBB4 ESR1 ETV4 ETV5 EWSR1 EZH2 FANCA FAT3 FBXW7 FCGR3B FGF12 FGF14 FGF4 FGFR1 FGFR3 FLT1 FLT4 FOXA2 FOXL2 FPGS GAB2 GNAQ GNAS GNRHR GRIN2A GRM3 HDAC6 HGF HLA-A IFNAR1 IGF1R IGF2 IKBKE IKZF1 IL13RA2 INHBA IRS2 JAK1 JAK3 JUN KDM5A KDR KLHL6 KMT2A KMT2B KMT2C KMT2D KRAS LCK LRRK2 LYN MAP2K1 MAP3K1 MAX MED12 MLH1 MPL MSH2 MSH4 MSH6 MTOR NAV3 NCOR1 NF1 NKX2-1 NOTCH1 NOTCH2 NOTCH3 NOTCH4 NR3C1 NR4A3 NRAS NTRK2 NTRK3 PALB2 PARP4 PAX5 PBRM1 PCBP1 PDK1 PIK3C2G PIK3CA PIK3R1 PMS2 POLQ PPP2R1A PRKAA1 PRKCG PTCH1 PTEN PTPRD RAD51 RAD52 RAF1 RARA RET RNF43 ROBO1 RPL22 RUNX1T1 RXRA SEMA3A SEMA3E SETBP1 SETD2 SIK1 SIN3A SLIT2 SMAD2 SMAD3 SMAD4 SMARCA4 SMARCB1 SMC1A SMC3 SMO SOCS1 SOX9 SPEN SSTR3 STAG2 STAT4 STK11 SUZ12 TBL1XR1 TBX3 TET2 TFG TGFBR2 TNFRSF14 TNFRSF8 TOP1 TOP2A TP53 TRAF7 TSHZ2 TSHZ3 USP9X VEGFB WT1 XBP1 XIAP ZNF217 ZNF703
